Paper: PMC12136872
Source: Rummagene, which extracts columns of genes from supplementary tables. Genes are given as human symbols even where the study used another organism, and not in the table's order.

Column: HUMU2025-4321571.nxml-Table_1-Gene
Genes (9): ATR, ERCC8, FANCM, GLI3, KMT2A, LZTR1, MUTYH, TSC1, XPA

Column: 4321571.f1.xlsx-Sheet1-Unnamed_2
Genes (28): ATR, ATRX, BLM, CABLES1, CDK6, CDKN2A, CDKN2B, DICER1, ERCC5, ERCC8, FANCM, GLI3, IDH1, JAK2, KMT2A, LATS2, LZTR1, MET, MTAP, MUTYH, MYC, NOTCH1, PDGFRA, PIK3C2G, TP53, TSC1, XPA, ZC3H13
